Source: Rummagene, which extracts columns of genes from supplementary tables. Genes are given as human symbols even where the study used another organism, and not in the table's order.

Genes (36): ECM1 LGALS3BP FKBP1A H1-3 TUBB HPX FGB WDR1 HNRNPA2B1 C1QA C1QB SVEP1 FCGBP F13A1 SUMO2 STOM PPIA FLNA UBA52 SUMO1 AMBP VWF C1QC CRNN VCL RAP1A ACTA1 C4BPA ANXA3 EMILIN1 TAF15 GP1BA TF ITGB3 EPCAM EPB41
Column: Supp_TableS2.xlsx-Table_S2-Unnamed_2
Caption: S5, respectively. Forty-two factors bound vector following IgG/IgM depletion irrespective of the donor serostatus (**Supplementary Table S2**)  Supplemental data

Paper: PMC10282828
